Paper: PMC11486529
Gene lists read by software from the paper's tables and supplementary files (Rummagene). Names were converted to human gene symbols, whatever the organism studied; row order is not kept.

Column: v1.xml-Table_2-Gene
Genes (10): CAPN14 CDX2 GAPDH GATA4 HHEX HNF1B MNX1 MUC13 ONECUT1 PDX1
